Paper: PMC12779575
Gene lists read by software from the paper's tables and supplementary files (Rummagene). Names were converted to human gene symbols, whatever the organism studied; row order is not kept.

Column: 41586_2025_9709_MOESM10_ESM.xlsx-ED_Fig_1b-RNA_seq_data
Genes (169): ABCC1 ACACA ACO1 ACSF2 ACSL3 ACSL4 AKR1C1 AKR1C2 AKR1C3 ALK ALOX15 ALOX5 ANP32A ANXA1 APAF1 APP ATG10 ATG14 ATG16L1 ATG3 ATG7 ATG9A ATP5MC3 ATRX AVEN AXL BACH2 BAD BAK1 BAX BCL2 BCL2A1 BCL2L1 BCL2L10 BCL2L11 BCL2L12 BCL2L14 BCL2L2 BID BIK BIRC2 BIRC3 BMF BNIP3 BRAF CARS1 CASP3 CASP8 CBS CD40 CD44 CDKN2A CFLAR CHAC1 CISD1 CRADD CRYAB CS CSE1L CYLD DIABLO DNMT1 DPP4 EGFR EMC2 FADD FADS2 FANCD2 FAS FASLG FDFT1 FLT3 FTH1 G6PD GABARAP GABARAPL1 GATA3 GCLM GLS2 GOT1 GPX4 GSS HAT1 HDAC9 HMGCR HMOX1 HRK HSP90AA1 HSPA4 HSPB1 ID1 IDH1 IDH2 IPMK IREB2 ITPK1 KEAP1 KLF9 LEF1 LPCAT3 MAP1LC3B MAP3K7 MAPK1 MAPK8 MCL1 MLKL MOAP1 MPG MT1G MYC MYCN NBR1 NCOA4 NFE2L2 NFS1 NOX1 NQO1 OPTN OTULIN PANX1 PEBP1 PGD PHKG2 PINK1 PLK1 PMAIP1 PTGS2 RIPK1 RIPK3 RNF31 RPL8 SAT1 SH3GLB1 SIRT1 SIRT2 SIRT3 SLC1A5 SLC39A7 SLC7A11 SPATA2 SQLE SQSTM1 STAT3 STEAP3 STUB1 TARDBP TERT TFRC TLR3 TNF TNFRSF10B TNFRSF1A TNFRSF1B TNFRSF21 TNFSF10 TP53 TRADD TRAF2 TRIM11 TSC1 ULK1 ULK2 USP22 UVRAG WDR45 WIPI1 XIAP ZBP1 ZEB1
